Source: Rummagene, which extracts columns of genes from supplementary tables. Genes are given as human symbols even where the study used another organism, and not in the table's order.

Genes (2291): APOA1, PPIP5K2, TUT7, GBA2, ARSB, PCBD2, HPGD, SELENOI, MTPAP, PGLS, RRM2, MVK, TRMT1L, SLC38A1, OCRL, DAGLA, SLC25A6, DGKZ, RNMT, SLC36A3, ACSL4, GALK1, GMPPA, GSTA5, FHIT, HDLBP, GPX3, CA6, ST3GAL6, TPMT, SLC25A29, LIPF, DNMT3B, ACADM, MAT1A, POLR1A, ABHD12, VARS2, ATP2A1, CTDSPL2, SLC4A7, CHST7, RARS2, ART4, LIAS, CHKA, G6PD, CYP2C19, MAN2C1, GSTM1, DPM3, IMPDH2, CAT, B3GNT2, C1GALT1C1, ENO3, ASPG, SLC27A4, AARS2, PNLIP, PADI3, LDHB, ITPKA, RAD9A, GCLM, SLC25A11, SLC2A8, ITPKC, SLC44A5, P4HB, ABAT, PFKFB3, PKM, PTGES3, SLC4A1, TRPM2, HDC, SPR, DPYD, ADCY7, COX6A2, ACY3, POLE, CRLS1, POLI, ATP5F1E, HS3ST3A1, B3GALT6, ACAT2, QTRT2, TH, FCSK, TMLHE, ATP5F1A, MMUT, SLC6A19, COQ3, KDSR, ATP6V1H, GPX7, SLC25A27, SLC8A1, FECH, SUOX, AQP2, ATP6V1B2, ACOT7, PTDSS2, NAT2, HMGCS2, CYB5R5, ALG1, SLC1A3, MTMR12, SLC22A9, ENOPH1, GYS1, SLC13A2, SLC5A8, APIP, GMDS, GSTM5, SLC2A3, PDHA1, PARP1, FUCA1, FNTA, GSTM2, CHPF, DHODH, AHCYL1, SIRT2, NDST3, PIGQ, GAPDHS, PTGDS, COX5B, SEPHS1, GFPT2, GSTM3, PTGES, PYCR3, SCARF2, COX6B1, PDE9A, ACYP1, FOSL1, PNPLA6, HEPH, GPLD1, SYNJ2, SLC12A7, ARSA, ALG9, GK2, ACAD9, ETFB, AICDA, G6PC2, CCN2, PPOX, HYAL1, SRM, SLC8A3, GK5, MYBBP1A, TTLL10, GCK, ACAT1, LOX, SLC31A1, SLC6A18, DBT, PDK3, PIK3CB, AKR1B1, AOX1, LPIN3, AGPS, HAS3, SLC19A1, TRNT1, GNPDA2, SLC28A2, ATP5F1B, FAR2, ABCA1, ALG3, THTPA, CYP27A1, CA13, CYP7B1, PIGF, PIGK, ARCN1, CHST12, ALDOB, CERS3, UPP1, SGMS1, SLC26A3, PTDSS1, AKR1C1, C1GALT1, PRUNE1, PANK2, AMPD1, PFKFB2, PHGDH, HAS1, MOCS2, SLC25A26, FMO5, ACACA, GCAT, BHMT2, A4GNT, G6PC1, OXCT2, FABP5, NAGK, ADSL, BCKDK, HARS1, CYP2A7, LRTOMT, GLYCTK, MRI1, NUDT10, COX6C, ISYNA1, SLC22A3, TPSAB1, ATP1B2, UGT2B28, GRK2, INPP5A, MTMR7, PIKFYVE, COPE, HPSE2, PARP16, SDHB, MOGS, DARS2, SARDH, GCNT4, PLA2G4F, GGCT, SLC39A2, ECH1, SLC33A1, NT5C3A, UGT1A10, ACOT9, STS, ATP5PD, BRPF1, GDE1, CPT1A, ACADVL, ACOT2, SLC25A1, SLC6A11, MRPL58, ACAD11, GLA, ACE, CYP27B1, CP, SOD3, ASL, SLC16A4, CYB5R3, TAF9, TRHDE, HYAL3, PFKP, SAP130, CNDP2, ATP5MC1, MT-ND2, SLCO1C1, TNS2, FOLR1, DECR2, NMRK2, RDH10, MAN1C1, UGT2B4, AK1, LRP2, ACMSD, ATP6V1E1, MTM1, GUCY1A2, ALDH9A1, RRM1, NARS2, SLCO2B1, ATP5PB, LYPLA1, PIP4P1, SMPD4, PYCR2, PCTP, SLC1A7, SLC6A6, SLC24A3, UBIAD1, INPP4B, BTD, SLC18A1, GPD1L, HMGCL, FBP1, INMT, HSD17B10, AMPD2, UGCG, SMPD1, RBP3, PRPF31, SLC44A1, ACSS3, ATP1B3, FITM1, LEFTY1, DPEP2, DNMT1, MTHFS, PPA1, FDFT1, GBGT1, PNKP, SLC17A6, GSTA3, MCAT, DDC, ATE1, HS6ST3, SLC43A2, SHPK, KPNA6, ASAH1, BHMT, ALDH1A2, DGKA, CERS5, HPD, POLR1D, MYLK, SLC5A3, UROD, AMDHD1, POLR2G, ITPA, GANC, SYNJ1, SLC47A2, IPMK, AOC3, ME1, PHKA1, UCKL1, ABCB4, ADA, CBR3, PGK1, PDP1, GSTP1, AARS1, SLC27A2, CHPF2, CYP11A1, ADSS2, GYG1, BSCL2, ATP2B1, PYGM, ATP5F1D, NTAN1, SLC19A3, DGKD, SLC12A4, INPP5E, PLD2, POLR2A, TNNI3K, PAFAH2, PGM2, GK3, PLA2G15, ALOX15, ARSD, NOL12, NAA20, SGPL1, POLR2L, SLC40A1, TALDO1, ALG14, UROC1, CHST11, AGXT2, SLC1A5, GMPR2, PAPOLA, NAA11, TPI1, MPC1, SCD5, CA9, PRODH, ATP6V1F, WARS1, GK, KARS1, SLC46A1, SULT1A2, SLC6A8, SLC14A2, ABCC11, SLC30A1, CERS1, ZMPSTE24, ACP2, AUH, TPST2, APOA2, SLC25A2, AK4, POLR2F, SUCLG1, NQO2, SRD5A1, NPC1L1, NUDT14, SLC17A4, ASPA, ALPP, PIPOX, SLC18A3, LOC102724197, DHFR2, ACOT1, PSPH, SLC1A1, ST3GAL1, ACP3, ATP6V0E2, SARS2, SGMS2, AHCYL2, ALDH18A1, SLC1A2, SLC22A5, GFPT1, SULT1B1, TNKS2, ADHFE1, GCDH, GLYATL1, GPAT2, MANSC1, RHCG, MT-CO2, PIP4K2C, ADH4, AGPAT4, SLC44A4, SPTLC3, BCAT1, CH25H, ALDH5A1, INPP5D, PTS, PLIN1, KANSL3, COPA, CPT2, GALK2, SLC12A2, SRPK3, PLPP4, DHCR24, PPP1R3B, ENO2, DGKB, HADH, UQCRFS1, HS3ST6, EPHX2, PXDNL, PGAM4, METTL3, CYB5D1, SLC25A5, XPO6, SMPD3, PUS1, GCH1, FN3KRP, POR, SLC39A10, HYAL2, PADI6, PAPSS1, KYAT1, PCCA, SCLY, BCO2, MTHFD2, CHSY3, ATP1A3, ADH7, ACP6, SLCO1A2, MPO, CROT, CPA1, ATP6V1D, LDLR, HIBADH, RHBG, RHAG, IP6K2, GDPD2, SLC16A5, ASS1, NUDT11, GLRX, HACD1, PI4K2B, B3GNT6, SPTLC2, ATP4A, MAN2A2, LDHAL6A, CBR1, POLE4, PAPOLB, TRMT11, CSGALNACT2, BLVRB, NOL9, PLIN3, PXDN, PLA2G4A, PRRT2, CYP2A6, ATP1B4, AMY2A, PLPP5, SLC34A2, HIF1AN, NQO1, DEGS2, PLPPR5, ABCC2, CTH, SLC6A2, SLC2A10, MTREX, NOS1, CDO1, HSD11B2, PFKFB1, HSD17B7, RDH5, PRKACG, TKFC, SQLE, ATP6V0A2, AK5, OLAH, PIP5KL1, PNPLA7, NUDT4, XDH, BDH2, MT-ATP6, AANAT, HSD11B1, ADK, IDH3B, SLC25A13, CYP2J2, DGAT2, L1CAM, SLC29A2, ATP6V0D1, KYAT3, FTCD, ATP6V1B1, IMPA2, LPL, SLC27A6, AMPD3, ABHD14A-ACY1, TRDMT1, GPAT4, CYC1, PNPLA3, SLC25A17, FABP9, ITPKB, ACSS2, HAO1, FABP4, RDH16, SLC22A16, OBSL1, ATP5PO, SLC5A7, SLC13A5, NMNAT1, ABCG8, SLC16A13, POLG2, CYP3A7-CYP3A51P, FUT5, POLR3D, RFC5, AK9, PLCD4, BPNT1, AK3, NT5E, ALDH1L1, SLC7A3, NIT2, B3GNT3, SACM1L, HGSNAT, GSTM4, HIF1A, FXYD2, PLPPR4, ART5, TARS2, SLC22A1, HAGHL, CYP21A2, SLC17A1, ETNPPL, CYP1A2, FMO3, AMT, HS3ST4, PMM2, GRK1, B3GNT5, POLR1H, CMAS, PIGZ, POLR2B, ASAH2, HS3ST1, ACER3, SLC9A1, FABP6, SLC24A5, SEC11C, ATP6V1C2, FMO1, HSD3B2, BCHE, SLC37A1, TYMS, PIP4P2, CPA2, GAL3ST1, CES3, PPCS, SLC7A9, SLC5A1, UEVLD, CYP4F12, CHST15, AQP10, SLC17A2, CHST13, AGXT, ALPG, SDS, SLC26A11, CSGALNACT1, PDE4D, ALDH6A1, NME3, GCNT2, CYP4Z1, TRMU, COX4I2, CD36, ST3GAL2, B4GALNT1, PLA2G7, SLC6A13, ETNK2, PLD4, ELOVL1, RPE65, ABHD6, UAP1L1, PTGS2, TNKS, DGKG, HKDC1, SLC16A12, GLS2, CYP2S1, HS3ST3B1, CIDEA, ST6GAL2, PEMT, MDH2, ST6GAL1, PIGS, HYAL4, MGST3, HEXB, SLC3A1, PGLYRP2, CYP4F3, HSD17B8, ALG10B, ASB12, SLC11A1, UCK1, CNDP1, PLA2G6, PPIP5K1, CAD, PHYH, TKTL2, TYR, EIF4EBP3, FPGT-TNNI3K, MAN2B1, RLBP1, SIRT3, ACP5, MAN1B1, GDA, HPSE, TIGAR, GPHN, B3GNT4, DCXR, CYP2A13, CRAT, MYLK2, HYKK, GBA1, PRPS2, MGST2, FARSB, PAICS, HCCS, GYG2, GPCPD1, MT-CYB, AK6, PLCG2, PCYT2, DAO, PTRH2, GRK7, KRTAP11-1, ACO2, ADCY1, CYP3A43, NUDT12, PNPO, SLC30A6, FLAD1, PANK4, SLC32A1, SLC12A3, HMOX1, ENTPD3, DHRS4, SLC22A4, CSAD, LRAT, AMY1B, ENPP2, PGK2, AGPAT5, NAMPT, HS2ST1, CYP11B2, UPB1, TMEM54, COQ7, COPB2, CRCP, DPM1, MTMR14, PFKM, HPGDS, GNPDA1, NEU1, HACD4, SLC6A20, NADK, ART1, SLC39A7, HSD17B4, OAT, ATP6V0E1, P4HA2, TGM1, SLC9A3, GPI, GPX5, ADSS1, MDP1, TAT, SLC2A12, LDHAL6B, DHDDS, GPX8, SLC16A8, ALDOA, PHKA2, STARD13, TBCB, SLC8B1, SLC11A2, UGT2B17, SLC7A7, NGLY1, NUDT9, SDHC, GLS, HIBCH, MOXD1, GPAA1, DPYS, POLN, DBI, MTR, AGPAT3, DIO2, KLHL23, GCLC, PLA2G12B, AADAT, KYNU, CERS6, PLA2G1B, SPCS1, PDSS2, UGDH, LGSN, SDHD, CHST5, IL4I1, CHDH, NPL, ATP5F1C, SLC20A2, PON3, PLA2G2D, SOAT1, ENTPD6, HMGCS1, SPHK1, CYP19A1, FTMT, SLC7A11, SOD2, CALM1, LAP3, POLD3, SLC6A1, CBS, DPAGT1, PFKFB4, ENPP3, PDK4, PIGB, SLC26A2, CA3, SLC4A5, POLR3F, ABCD3, POLR2J, LIPC, IMPA1, CYP24A1, ALDH3B1, ELOVL3, PDK2, SLC37A4, NAA15, ALLC, SPTLC1, HSD17B11, HMOX2, MINPP1, DLAT, ENTPD4, SLC27A1, MGMT, CES1, PGGHG, MT-CO3, SLC19A2, DHPS, FTH1, TENT2, CHST3, CHPT1, ACP1, QTGAL, PLPP7, SLC25A21, ADH1C, SLC16A1, PMM1, PARS2, PRODH2, AQP5, B3GNT8, FAAH, COASY, CYP17A1, AGK, CA5A, SLC7A10, REV3L, HSD17B1, SULT1E1, RPN1, AQP1, HK2, ZC3HAV1, DPEP1, BBOX1, FMO2, RGN, ACSM1, PC, CHURC1-FNTB, PNCK, SAT1, MT-ND5, PANK3, SLC35A1, ST3GAL5, POLE2, PLXNB3, VNN2, SLC16A9, ADCY3, NT5DC3, DGKH, ACOT6, PTPRQ, SHMT2, CHST2, DTYMK, PDIA4, GALM, UMPS, ATP6V1G3, MPST, SLC6A5, PADI4, SLC51A, MOGAT1, GGT7, ATP1A2, MT-ND4L, TRIT1, A4GALT, CFAP410, GM2A, PLOD3, POLR3C, B4GALT3, LIPT1, SLC17A5, SLC25A3, RNF123, SLC9A4, LPIN2, SPAM1, CMPK1, GGH, CYB5R2, PLIN4, SLC24A2, DHRS4L2, SLC25A20, PIGH, ATP6V0A4, DGKI, PGAM1, TREH, ARID4B, SLC1A4, UPRT, PLB1, GNS, PLCD1, PECR, SLC35A3, ST6GALNAC1, ACSL5, MMAB, AMY2B, ALDH4A1, MECR, GLYATL2, MARS2, UAP1, EBP, SLC7A1, HMGCLL1, B3GALT1, ARG1, EXTL2, LARS2, H6PD, AOC1, YARS1, DHCR7, GGACT, POLR3G, ACP4, POLR3E, SLC26A6, MYLK3, L2HGDH, AGT, ENTPD1, GGTLC2, GSTO2, FABP7, PHKG1, ATP6V0C, SIRT5, PPP1CA, B3GAT3, AGL, SLC5A5, SLC34A3, MLYCD, HS3ST2, MAN2A1, P4HA1, PIP5K1B, PIGM, NAA30, ATP12A, NT5C1B, SULT2B1, PADI1, DAD1, SLC13A4, GGT5, XPO7, ATP6V1G2, PAFAH1B3, SLC6A3, CDS1, SGSH, SLC9A5, DBP, FADS6, LCAT, PLD3, LTA4H, GOT2, HACL1, ASPH, ACADL, SLC10A6, SLC28A3, CLPS, HSPG2, PIK3CD, TPTE2, CYP4F22, PIGC, ALDH1A1, PDIA2, LDHD, GPX6, PAM, SLC8A2, CRISP3, SRD5A3, PFKL, B3GALNT1, PIK3C2A, CANT1, ATP2C2, ATP5MG, SLC4A3, DLD, OCA2, SLC13A3, ALOXE3, PLA2G4B, IDH1, SLC4A4, PLD1, PDE5A, CYP1A1, DEGS1, GLOD4, DDAH1, PARP10, SI, CDA, ATP6V1C1, ACACB, MGAT4A, SLC26A8, FADS3, SIRT6, GLO1, FAH, SLC25A37, STARD8, UGT2B7, BCO1, POLR2D, GSTZ1, UPP2, PLOD2, PLOD1, ATP5MC3, GATM, KIAA0319, ADCY2, CYP51A1, ST3GAL3, PYCR1, PLA2G2C, IDI2, ACOT12, AGMAT, PIGT, PDK1, CLYBL, TDO2, HK1, CALM3, PNPT1, RPUSD4, PDIA5, AOC2, ADPGK, ELOVL4, PLCG1, MT-ND4, UGT1A1, ACE2, SLC2A6, ACOX1, SLC39A14, PPA2, PDE4C, ABCC5, CDS2, MT-ATP8, ASPNAT, GLB1L, DPEP3, MAN1A2, JMJD7-PLA2G4B, ALAS2, PIGL, RIPOR1, ATIC, SLC12A6, SLCO4A1, ELOVL5, XYLT1, CYP1B1, PI4KA, MCCC2, PARP15, SLC1A6, ALG10, FNTB, GSTT1, RPE, SLC22A11, COPB1, UCK2, ECHS1, RWDD2A, GAPDH, ENGASE, PPP1CC, PDE4B, CERK, LPIN1, BCAT2, PRKD1, GALT, ATP5MF, SLC12A1, MGAM, CHI3L1, SLC16A10, DPYSL3, VPS29, STARD10, PLCD3, POLA1, ACSL3, SLC38A4, SLCO1B3, SFXN3, PARP8, MACROD1, POLR3GL, ABCC4, TGM5, PON2, FH, SLC26A7, NME1-NME2, METTL1, SLC5A6, FUT1, RBP1, DHRS9, CYP4F8, OGDH, GRHPR, ESD, STARD6, SHMT1, HOGA1, B3GALT2, ABCB11, UST, PIK3C2G, SLC47A1, PNMT, CEL, ATP1A4, ALG6, GGPS1, LCT, TMEM91, ACSBG1, ACY1, HAGH, B4GALT7, PLIN2, ICMT, ALG5, GAA, NT5C2, AQP4, ENO1, LENEP, CKMT1A, ALG13, SLC25A14, UCP2, NMNAT3, ADPRM, HARS2, ASMT, NANP, CNP, PCK2, GART, ADCY9, RDH8, CSNK1G2, ACOT4, SLC22A7, AS3MT, ENTPD8, CHIT1, CPA6, SLC35D1, SLC25A12, SLC10A1, UBAC2, GLYAT, P4HA3, RBP2, ME3, RDH12, STAR, OXCT1, ADCY6, COX4I1, PLA2G4E, CYP2C18, IDH2, CELSR3, POLE3, GSTA4, TCIRG1, SLC12A5, SLC27A3, PLA2G10, SDSL, HK3, NTPCR, SLC9A7, NME1, LBR, SLC15A2, URAD, GMPS, AZIN2, AKR1C3, POLR1B, PDHB, PNLIPRP2, ST6GALNAC5, DNMT3L, CTPS1, POLA2, FOLR3, ADCY10, ADA2, ASRGL1, TK1, INPPL1, IDH3G, CARNS1, GNMT, DERA, MDH1B, HS6ST1, PLPBP, BPNT2, HAAO, LIPG, TNRC6B, TM7SF2, CYP3A5, PSAT1, RARS1, MOGAT3, SLCO2A1, SLC18A2, EXTL3, POLR2I, PDIA6, SLC26A9, NTAQ1, SUCLA2, SLC2A2, NMRK1, ALAD, ETNK1, PDP2, AGA, SH3BP1, FITM2, PGM2L1, TPP1, NNT, YARS2, PHPT1, SDHA, SETD5, CEPT1, PIGA, FDXR, POLD4, VAPB, UGT8, SLC35A2, MGAT2, GLUL, BAAT, WARS2, PIP4K2B, GUSB, PDF, PARP9, AGPAT2, GPX2, ALDH7A1, NAGA, POLK, ADPRH, ATP2A2, HPRT1, POLH, APRT, GCNT3, NMNAT2, DHDH, GLUD1, SULT1A3, AK8, NT5C1A, CYP8B1, NLN, GUCY1B1, AMY1C, ACSM3, ETFA, ALG12, PTGES2, PLA2G2F, FARSA, KLK1, PNLIPRP3, ATP1A1, SLC39A1, SLC38A5, MMAA, NAT1, SAT2, AKR1D1, PGAP1, MT-CO1, FAXDC2, PTGR1, TGM7, TPSB2, PCBD1, PIGW, SLC2A1, SLC2A7, SMS, NUDT5, DBH, CEMP1, PRDX6, PPP1CB, CYP26A1, DLX4, SLC15A1, SEPHS2, SLCO1B1, PGLYRP1, TPK1, DSE, FUCA2, DCT, CYP2C8, SYCE2, HACD2, GSS, AGPAT1, REG3A, SRR, RTCA, IP6K1, PAH, SULT1A1, HMGCR, GGTLC1, PAFAH1B1, PLPPR3, CES2, SLC22A12, POLM, NDST4, FUT8, PLA2G4D, APOA5, CMPK2, DPYSL2, GSTK1, LARS1, PDZD4, ACOX2, COQ5, PIGX, IARS1, PHOSPHO2, IDH3A, MSMO1, ENTPD2, ST3GAL4, MBOAT1, PDXP, KL, DDAH2, RRM2B, SDR16C5, TGM3, CDIPT, GAMT, ATP2B2, MYLK4, ADI1, ALG2, FGGY, HSD17B3, NSDHL, COQ2, PREP, TGDS, DMGDH, XYLB, HAO2, SLC9A9, ADH6, SLC35C1, CYB5R4, SRD5A2, GCSH, GSTO1, EARS2, THOP1, FAM227B, GRK3, LDHA, QTRT1, SLC30A7, ABCB6, LPCAT3, CARS2, OARD1, CTPS2, SLC2A13, IDS, CERT1, CA7, PRPS1L1, GLTP, COLGALT2, NAA10, ACADSB, PHYKPL, PHKG2, RENBP, RBAK, PIGV, AMACR, CA8, PGAM2, PADI2, RBKS, QDPR, AKR7A3, INPP5J, MOCS1, AASDHPPT, AQP7, UCP3, NDST2, PTPDC1, NDST1, POLR3A, SLC4A9, HPS3, DHRS3, NMT2, PGD, DLST, ALOX12B, DIO1, SLC22A2, SLC17A3, FMO4, SLC16A7, AKR7A2, ATP2B4, MOGAT2, NADK2, CYP2F1, FABP1, POLR3B, MGLL, ME2, MPC2, PAPSS2, LIPT2, PHOSPHO1, HSD3B7, PLCB2, AK7, CYP26B1, CHIA, ATP1B1, IREB2, MAN2B2, B3GALT5, ATP6V0D2, TST, SLC23A1, PI4KB, ENPP1, DOLK, ATP6V0A1, MANBA, CPT1C, ENTPD5, PON1, ACHE, PYURF, LYZL1, ABO, SLC28A1, GFUS, MVD, OPLAH, SLC6A12, ELOVL7, BCKDHA, SCARB1, IDI1, KMO, AQP6, SLC13A1, EXT2, SLC44A3, OTC, AASS, B3GAT2, PCMT1, SLC3A2, PCK1, COX5A, GMPPB, ALOX12, TPST1, GLB1, PPM1L, SOD1, ACSS1, ACLY, SLC41A1, BABAM2, PIK3CG, ATP4B, ACOX3, HSD3B1, GAD1, GC, GPX1, SLC35D2, PEX11A, B4GALT2, PLCB3, ST6GALNAC3, ATP2B3, CYP2B6, PLCB1, FPGS, CYP46A1, GPD1, PISD, CA14, EPX, CYP7A1, FADS1, TARS3, LPCAT1, SLC25A15, GPX4, GPT, PAOX, PARP11, ALB, TRMT1, LPCAT2, SLC35B2, FABP3, CAPN3, PI4K2A, GPT2, MAT2B, CTSA, SLC26A1, FUT9, TKT, SLC51B, SLC25A4, POLR2H, RPIA, ACER2, PHOSPHO2-KLHL23, SMOX, UCP1, ATP5MC2, ALG8, SAPCD1, STARD3, MBOAT2, ADCY5, SLC36A2, RNGTT, GNPTAB, GNE, G6PC3, NME7, FUT2, AMDHD2, AWAT2, APOBEC4, NADSYN1, ECI1, PLA2G2E, ST8SIA5, PGLYRP3, TMX3, ADH1B, GUCY1A1, GAD2, KLK2, GBA3, POLRMT, ALPI, PARP12, LALBA, HIGD2A, SLC2A5, SLC25A10, ATP5ME, EHHADH, ACSL6, FBP2, NAGPA, AOAH, SLC38A2, DGUOK, MTMR8, TECR, GALNS, HSD17B12, ALDH1L2, POLR1C, INPP1, CYP4A11, CA2, ACP7, AFMID, PFAS, DUT, POLQ, MT-ND6, NANS, UROS, ANPEP, NAA60, DOLPP1, SLC5A2, CYP11B1, SLC34A1, ACADS, DPH5, UGP2, SLC25A16, HGD, NMT1, ATP5PF, INPP5B, SUCLG2, SLC16A3, SLC2A14, ACAD8, FUT3, CHSY1, PAPOLG, FADS2, NT5M, ALOX15B, B4GALT1, CYP2R1, INPP4A, B3GALT4, PGP, SULT1C2, ALDOC, NAPRT, TKTL1, DGAT1, SLC25A28, GPAM, PARP14, ENPP7, PRKACB, SLC25A22, AADAC, GGT6, B4GALT5, SPHK2, HEXD, CHST14, B3GNT7, RNPEP, OGDHL, SLC14A1, ALAS1, GSTA1, POLR3K, SLC24A1, NOS2, NNMT, PRPS1, SLC5A12, SLC4A2, GYS2, PLA2G2A, ACSL1, HLCS, TECRL, AWAT1, VAPA, GSTA2, PTRH1, SLC5A9, SOAT2, ALPL, VKORC1, NAGS, GPIHBP1, SLC2A11, CRYL1, TGM4, SLC25A18, SLC2A4, MTAP, PHKB, IVD, CPOX, MAT2A, SDC1, FAR1, ACAA2, PGM5, PDE4A, EPHX1, ART3, PTEN, BPGM, COPG1, SORD, PPCDC, PCYOX1, MIOX, CPNE7, TMPPE, PLPP6, XYLT2, SLC22A15, SLC43A1, PGM1, POLD1, RFK, PIP5K1C, PIGP, FDPS, ALDH8A1, PLD6, ABCG5, GALE, DUSP9, MAGEA2B, SLC24A4, SGPP2, PGS1, FIG4, LSS, DECR1, MGST1, ALDH3A2, ASNS, F13A1, PIGY, IDO1, PLA2G5, HNMT, NAAA, STARD9, ABCG1, ACSM4, ATP2C1, HACD3, HADHA, COX6B2, ABCD1, PLPP3, GSR, CHST6, COMT, TIPARP, MAGEA2, FABP12, MGAT4B, SLC16A2, QPCT, NUDT3, SEC11A, AK2, EXT1, CYP2E1, TYW2, GGT1, SLC25A19, PLCZ1, CALM2, GOT1, F13B, MCCC1, SLC36A1, NPEPPS, AACS, PARP6, AMIGO3, ACSBG2, POMT1, CHAT, PLCB4, NT5C1B-RDH14, ALDH1B1, FUT7, CHST4, POLL, PIP5K1A, SULT2A1, GLDC, FPGT, ECI2, SLC17A7, SLC29A1, IDUA, HSD17B2, CHST1, GUK1, PAFAH1B2, MACROD2, PDSS1, CPA5, MT-ND3, CA1, CYB5R1, IMPDH1, AMY1A, CMTR1, TTL, PKLR, SCCPDH, SLC23A2, ARSL, FXN, ETFDH, TUT1, TXNRD3, FN3K, PCYT1B, ATP6V1E2, CKMT1B, POLG, TREX1, ATG9B, ALOX5, SSR4, TYRP1, ADH5, TXNRD2, COLGALT1, PMPCA, NME2, ACSM2A, PLPP2, PNPLA2, CYP39A1, DUOX2, GNPAT, SLC5A10, FABP2, PXYLP1, INPP5F, PMVK, SLC9A8, MGAT4C, PANK1, SLC39A3, MIF, INPP5K, CA12, IARS2, PLPPR2, ACER1, NME6, ANXA3, CYP3A7, GLUD2, HS3ST5, CKB, POLR2E, STARD4, GCNT1, MGAT1, AKR1C4, SLC35B4, MTHFD1, PCCB, ST6GALNAC4, MCEE, SLC9A2, DDO, POLB, HSD17B6, RDH11, DGKQ, IDO2, SLC36A4, SLC6A7, MGAT5, POMT2, CRYZ, SLC4A10, OXSM, PIK3CA, PYGL, MPI, DAGLB, ENPP6, SLC44A2, PRKACA, RCL1, COX10, PGLYRP4, AQP3, CYP3A4, COX6A1, SLC22A8, UXS1, GLCE, CERCAM, HMBS, CUBN, PIGN, PPAT, CARS1, ACOT8, DDOST, DUOX1, CYP4A22, RPN2, FAM20B, CYP4F2, PLAAT3, NT5C, PDPR, SLC41A2, UGT1A8, B3GAT1, MAN1A1, CES5A, PTGIS, POLR3H, BLVRA, PDIA3, TPH2, BST1, EGFL8, PGM3, HEXA, SIAE, MT-ND1, ACSM5, PPT1, MTHFD1L, AKR1A1, CKMT2, THNSL1, SMPD2, DGKE, GANAB, CYBRD1, ABCC1, PCYT1A, MDH1, TGM6, CERS4, NME4, MTMR2, SLC20A1, TPO, CYP4X1, SLC5A11, FUT4, STARD7, VARS1, AHCY, PLPP1, ALG11, AKR1B10, SLC39A4, FASN, ATRIP, ALDH3A1, AQP9, ADCY8, COQ6, SLC6A14, CMA1, BDH1, PIGU, SC5D, SLC67A1, PTGR3, SLC39A5, GMPR, GBE1, PNP, RAD1, ANGPTL4, KHK, IPPK, FUT6, ELOVL2, AQP8, SULT1A4, PIK3C2B, POLD2, NARS1, STARD5, MAOA, PARP4, HADHB, PIK3R5, CYP4V2, ACAA1, SLC16A6, LHPP, ADH1A, EIF4E, TENT4A, CPS1, TYMP, MAOB, GDF1, ACO1, COPG2, ODC1, SLC2A9, RPP14, DCK, GNPNAT1, ACAD10, CYP4B1, CA5B, LPO, DNMT3A, ARG2, PLCE1, CA4, DCTD, DHFR, LTC4S, ST6GALNAC2, NOS3, PARP2, TARS1, ECHDC2, HAL, CPA3, B4GALT4, PARP3, ELOVL6, TREX2, SLC17A8, MTRR, FARS2, GPD2, HYI, ALDH3B2, IP6K3, DPM2, PIP4K2A, POLR2C, LDHC, CKM, CERS2, NME5, PPP1R3C, LOXL2, SLCO3A1, MTHFR, GLRX2, TPSD1, ST8SIA1, POLR1E, SLC7A5, SPCS3, POLR2K, MSRA, DARS1, PPT2, SLC7A8, NUDT2, SLC38A3, MGAT3, EPRS1, DGKK, SCD, SPCS2, PNLIPRP1, SLC6A15, HAS2, MTFMT, LCLAT1, TUT4, MYO5B, PIGO, SLC39A6, BCAP31, TK2, ACSM2B, TGM2, QPRT, CYP2D6, TXNRD1, LIPA, MTHFD2L, DIO3, SLC4A8, GSTT2, ADCY4, CYP2C9, SGPP1, NAGLU, LPCAT4, ABHD5, GALC, HCN3, MIA3, TPH1, ITPK1, ATP6V1A, HS6ST2, SLC22A6, MTMR6, PIK3C3, CHKB, RPEL1, CYP2U1, BMP1, CYP4F11, ATP6V1G1, SLC6A9, AMD1, GSTT2B, DUSP11, ACYP2, PDHA2, ST6GALNAC6, BCKDHB, ABCC3, CPT1B, GOT1L1, NPC1, ADO, SLC7A6, SLC27A5, SLC26A4, ATP6V0B, PTGS1, TBXAS1, PLA2G12A, SLC39A8, SIRT1, PYGB, CS, MTMR1, SLC6A4, SLC29A3, SIRT7, PIGG, NT5C3B, VNN1, SLC7A2, CD38, ATP2A3, SLC29A4, DCTPP1, ALDH1A3, PLA2G4C, ALDH2, PLA2G3, PDXK
Column: ncomms14250-s11.xlsx-GENES-SHORT_NAME
Caption: Supplementary Data 10iHsa Metabolic Reconstruction in RAVEN format

Paper: PMC5309818
